Gene lists read by software from the paper's tables and supplementary files (Rummagene). Names were converted to human gene symbols, whatever the organism studied; row order is not kept.

Genes (11): ACTB CASP14 CXCL10 DEFB103A IGFN1 IL10 IL2 MYCN TG TGFA TRIM63
Column: pone.0022635.s003.doc-0-Unnamed_0
Caption: S and beta actin (ACTB). Individual probes used in these experiments are described in **Table S1**  Genes used in Q-PCR experiments with corresponding TaqMan assay identities.(DOC)  Click here for additional data file

Genes (13): CASP14 CXCL8 DEFB103A IGFN1 IL10 IL1B IL2 IL33 IL6 MYCN TG TGFA TRIM63
Column: pone.0022635.s005.docx-0-Gene_symbol
Caption: genes studied showed comparable expression levels in both experimental systems including microarrays and Q-PCR (**Table S3**)  Relative expression of selected genes after treatment with GRFT (1 and 4 µM) and 1 µM ConA as assessed by Q-PCR and microarrays (μArrays).(DOCX)  Click here for additional data file

Paper: PMC3149051
